Source: Rummagene, which extracts columns of genes from supplementary tables. Genes are given as human symbols even where the study used another organism, and not in the table's order.

Genes (868): PSMA3 BAHCC1 CRISP2 S100A12 TWSG1 RIT1 ALOX5AP ASPM FAR2 ANKRD50 GUCA2B CA1 ADGRA3 NMU MYL4 AIG1 PKLR RAB31 RAB7B CYP27B1 CXCR2 SYT13 PIPOX CXCL3 ZFTA DEPTOR VNN1 GRK5 HK3 VEGFA TPM4 GGTA1 SOCS5 ZMAT3 TCN1 HMGN5 SERPINE1 NABP2 TOP2A HOXA1 PTGER4 QPCT PDE5A MAZ PLS1 CDC14B RACGAP1 LRRN1 TUSC1 DENND4C TIE1 TLR8 CA3 ATP9A RTN2 HOXA3 AURKA COL17A1 MSI2 ACTA2 NR1I2 PLBD1 AMPH SOX12 TLR1 CCDC120 TRH NSMF RPS4Y1 IL1RAP CFAP210 NEK2 IVNS1ABP ZNF551 CTSE ABR EWSR1 TMEM154 HDGFL3 SMPDL3A ABCA1 KCTD12 BACH2 ZFP36L2 STK17B RBM47 SLC39A6 IGSF6 MTRR LIN7A THSD7A GRTP1 ORM1 MTX3 CHIT1 ZNF709 DNAJC12 CRACDL MN1 BST1 PF4V1 RBPMS PBRM1 ADCY2 C5AR1 PMAIP1 CHAC2 UGCG GPX3 DISC1 CCL23 E2F8 SLC25A29 KLF5 LGALSL RASGRP3 DLG5 TNFSF9 SPX CDC20 NEGR1 IGF2R CYSTM1 TMEM259 ABRAXAS1 SRCAP CPAP CLIC3 GPSM1 ALDH1A1 MPZL3 RASGRP1 STK26 PCSK5 PGLYRP1 GZMK ESYT1 AKIRIN1 SPA17 TGFBR3 SEC16B EGR1 E2F7 KLHL24 PAK1 GPA33 AQP9 S100B FEM1B CD177 TM6SF1 DEFA4 HOXA10 DENND11 ITGA4 FOXJ3 MFAP3L FOSL1 PRICKLE1 AHSP KCNJ2 GTF3C4 PXYLP1 YPEL4 NAT14 GLUD1 TRPM4 EIF4A1 MDK PFKP FGD4 ANGPT1 CA2 NUF2 TNFAIP6 TPPP3 MAMDC2 ZIM2 SMYD3 RASL10A TRIM71 TCL1A BHLHE40 ITPR1 DSPP GLT1D1 STING1 VSIG10L GDF11 VCAN MAPK12 SPINK2 KCTD1 GJB6 CDC6 UBE2G2 FCHO2 GCA WFDC8 C9orf40 CRIP1 CYP4F3 GTPBP4 CENPK MEX3B RC3H2 PTK7 GLUD2 TFPI STK4 COL24A1 CEACAM1 MIDEAS GPR84 SGPP1 CLGN GFI1B ADGRE2 CAMP EPX KBTBD6 ZNF804A SPTLC2 ZNF256 PHLDB2 SLC28A3 NLRP3 ETV5 ZNF614 ABHD5 PLEKHA5 VPREB3 DEPDC1B SPC25 LRRC75A STAR RETN FCRL1 ADAMDEC1 KDM7A FFAR2 ZDHHC13 CDK5R1 KBTBD7 NHSL2 LPAR4 CHML IL40 PTPRJ MOB3B HDIP1 CD59 MAML3 LILRA3 MPZL1 SEMA3C TTC28 SLITRK4 DNAJC6 ADD2 CRISPLD2 ZBTB8A SERPINI2 RRAD DUSP10 SLC22A4 JUND MEIS1 CYB561 PPBP CMTM2 TPSAB1 MKI67 TMEM170B GNAI1 MINPP1 CD24 RPS15A GIMAP7 RUBCNL MAP4K3 KIAA1549 DDX3Y CCDC34 LRRK2 SLCO4C1 SLC17A9 CRISP3 CD160 MACC1 ATP2C2 DYRK2 CCNA1 RRM2 SKA1 HJV NBDY RASGEF1A KLRF1 NPTX2 ARRB1 KIF11 MYO1B RBMS2 RCN1 CCDC50 MLLT11 DCTN1 NPL PRKCB CENPA VSTM1 SNCAIP KREMEN1 SYNE2 HBQ1 IGSF10 RFESD GXYLT2 ZBTB10 CYBB MS4A3 RHAG ITGA5 GPT2 CSRP2 UGP2 ZNRF1 NREP PTP4A3 SLC39A10 PLK4 RAD51AP1 DNAJA4 SLAIN1 CAPRIN1 OLFM4 NRG1 ACKR1 PALM FOLR3 ATF3 PRG3 SYTL4 MIB1 PPP1R3D MAL BLOC1S6 PBX1 SIGLEC5 TGFBI ELP6 SMAD6 ERI2 CDCA2 CSPP1 GDF15 SCD AHR ELANE SLC14A1 NCAN OBSL1 FGFBP2 S100P MYLK LRRC4 IGLL5 EMP1 SIX3 ROPN1 ATP8B3 NHSL3 CACNA1A WLS C5orf15 POU2AF1 DAPK1 SLC37A3 MEGF9 GINS1 SERPINE2 VCAM1 TRIO TFDP2 SERPINB10 CCPG1 KCNJ15 PROK1 BLVRA EBF1 COL4A5 TCERG1 HNRNPLL HS3ST3B1 DOCK1 IL1RN CD99 TFF3 CSN1S1 FLVCR1 PKP2 SYNGAP1 MED17 CDK1 EIF2S3 ATP1B1 APOBEC3B RD3 FRAT2 PF4 ATM CTTN PSAT1 G0S2 UBE2T CR1L OLFML2A PRG2 PKIB ZBTB21 AMMECR1 IRX5 BEX5 HOMER3 CCNE2 ACSM3 BEND7 CHI3L1 PTGDR ARHGEF12 IL18RAP DPY19L2 CPOX PPIA ACP6 CD28 IKZF5 MMP8 CLC KIF1B ZNF792 PPFIBP1 RXFP1 CLEC5A ENTPD1 SORBS3 SNAP29 SIAH1 PDZK1IP1 HOXA5 KIF21A H2BC21 CRACD PPP2CA PIP4P2 PADI2 VNN2 GPR174 CDH1 SOCS6 TNFRSF10B DIRAS3 DEAF1 ANKRD53 ENPP2 PBK CCNT2 SOX4 GPR160 PIK3C2A KCNH2 BPI STYX RGL4 ARTN MANSC1 BARX2 SLC26A8 PIEZO2 CEACAM8 TRMT1L SPATA20 NPDC1 IDS CD44 SPAG1 PWWP2A CDKN3 CDKN2A KDM5D SLC9A7 NRXN2 CACNB4 FAM81B ETS2 CCNB1 WIPI1 IL18R1 SACK1D HNF1A BUB1 TMEM45A NFKBIE GZMA NETO2 SCARA3 SLC45A3 NRG4 IRF5 PLK2 FPR2 NTM HOXB9 ZNF333 GYPE CNIH1 GTF2I CORO2A FOXC1 CHST15 RNASE3 C16orf95 SDSL L1CAM RMI1 TRAK1 MAP1A RHCE RTN1 PROK2 ARHGAP24 ADGRG3 NAAA FAM241A SNTB1 CPXM1 LUZP1 ATP7A NIBAN3 PLA2G12A HOXB5 DAAM1 CCNB2 ZDHHC8 GYPB DNM1 LRP12 GPR171 SYNE1 GAS2L3 ZBTB43 TMEM52B LGR4 RORA ATP2B3 CYP2B6 SLC51A MARCKS CDA NEIL3 GPR155 PFKM NME8 HBM PIK3R1 TBC1D9 ACSL6 NCF2 ADRB1 BLNK BASP1 DUSP3 HIC1 LCT OIP5 NUBPL NPR3 ZBED4 NHSL1 ISYNA1 TRAF4 IL3RA CA4 SYT4 THBS1 PAK2 ANXA3 KIF18B LSM11 CXCL1 CEBPE PLEKHB2 EPCAM POLE2 PCOLCE2 SRSF4 LILRA5 TMTC2 ROPN1L RNF182 DUSP14 NEU4 CAVIN2 TAL1 TLCD4 TMTC4 USP46 CD34 KPNA5 FGF13 MT3 NME7 HMMR IRX3 IQCK DDX17 SGO2 KIF18A DDIT4L LRRC1 GLRB CEACAM6 ERAP2 DEPDC1 MFSD6 IL1R1 INHBA TMCC3 ANLN MLF1 SUSD3 IL12A P2RY13 SH3RF1 STAB1 HOXA11 RNF217 SPAG9 CEP70 DDAH1 LY6E SLC18B1 GNA15 SELENBP1 TM4SF1 HOXA6 KLRC3 MRE11 DNAJC16 DICER1 KLF10 POLR1F EFHC1 EPB42 ANK1 MANEAL PIP5K1B SPATA6 CKAP4 NAV2 FBN2 BCL11B LYZL1 SLPI CPNE8 GALNT7 TCF25 DNMT3B IFFO2 BCL2L15 ADGRG5 PDLIM1 KLRB1 MYH10 RHD MAP3K7CL KIF15 HOXA7 BMX BRIP1 AKR1C3 BUB1B CD14 CDC42 CXCL2 ECM1 MNDA PLEKHO1 SVIL SIPA1L2 AK4 CAPN3 MOV10 JCHAIN FCN1 KIF4A RBFA OLR1 NDC80 RIPOR3 DLGAP5 SLC25A21 TRPM6 CHD7 TSPO2 CLEC4A IPCEF1 CTSG FCGR3B SACK1A SLC10A4 LNPK TACSTD2 MEF2C TMEM156 KLF1 CEL PRTN3 SLC22A15 UBE2Q2 ACY3 PLSCR4 CTDSPL ASPH CCNA2 ANKRD22 MS4A1 PTPN14 KLHL14 PRUNE2 GAD1 DNAH1 SHCBP1 FCAR PIR PDE4D HSF2 AMPD3 EPOR RNF125 AHNAK KLHL13 CEP15 ZNF503 SERPING1 NCF1 PADI4 ART4 PLXNA4 XK FHL2 STEEP1 CARF ANXA5 KRT18 TTK RBM33 RRAGD FZD6 SPTA1 ANKRD28 EIF1AY DCTD WT1 MMP7 GZMB MGAM MYBL1 TBC1D16 NFIA CALCRL FBXO3 CACNA2D4 PSRC1 CPNE3 TUBGCP6 PNMA1 NRBF2 FLT3 MSRB3 SHANK3 GUCY1A1 PHC1 MSRB1 PDGFC FBXO5 SMIM13 CLIP2 XCL1 GNG11 OSR2 PTGS2 MMP9 CDK6 ALOX12 ADAMTSL4 MME FSCN1 CLEC7A ADA IGF2BP3 GPAT3 TSPAN2 APP LY96 ARG1 NYNRIN MAFF CYP4F2 PLXNB2 RUNX2 EPS8 KIF20A SFXN3 EOGT BEX1 STX3 JUP AHDC1 PMS1 ZBTB11 S100A9 ECT2 MCEMP1 CENPE KIF23 GYPA RB1 C1QTNF4 HOXB4 PPP1R26 CNRIP1 DDAH2 MMP25 GNA13 NR1H3 GCLM IL1R2 OSBPL1A TRIM8 RLIG1 SLC16A14 NRIP3 TMX4 AURKB TTN TEC MMP2 HP PRKX HEMGN FBXO11 ZBTB46 MOSPD1 HJURP NCEH1 TCP10L CDC7 SAMD3 LRIG1 ABHD17B RBP7 LCN2 LTF CEACAM21 CSGALNACT1 RHBDF1
Column: 41598_2019_48872_MOESM2_ESM.xlsx-Supplementary_Table_S2-Analysis_1_Gene_expression_analysis_of_AML_disease_state
Caption: 96.7 ± 4% accurate for sex and sample source predictions respectively (see Supplementary Table **S1**)  Supplementary Tables

Genes (230): USP13 TCAF1 CBX7 LHX6 FLT3LG NCOR2 SLC16A6 CD3G GARRE1 BIN3 TRABD2A ADTRP NAT10 RASA2 CLEC2D ATE1 MYL9 PLAC1 IVNS1ABP ITK KDM6A TTPAL FCRL3 SLC9A8 CAPRIN1 CD2 RASGRF2 AMOTL1 GLO1 SLFN5 MFAP4 MBTPS2 ORAI2 PADI3 ADAM19 LMTK2 TCF7 P2RY10 NMRK1 ABHD17B NUCKS1 SCARB1 MAL FCRL1 USP9Y GPRC5C NPR3 RPS4X OPLAH SH2D3A ZFY BACH2 ZDHHC18 EP300 PIAS2 BLK EIF1AY MTMR2 MRPL4 NR3C2 SLCO3A1 MS4A1 PROK2 FFAR2 CD28 SIRPG INO80D RCAN1 GP6 EIF2S3 FCMR TOR1B GNAI1 KDM5C LPAR2 SLC14A2 KLHL14 ATP5F1C CHI3L1 DOCK9 PTPRS SHANK3 LEF1 BEGAIN C5AR2 CD177 LRIG1 PCSK5 TRPM6 GTF3C6 LTB ERN1 GJB6 CD6 UTY PRKX TMEM91 ORM1 AXIN2 CD8B CD247 SLC17A9 UBA1 FGD3 CTSE RUBCNL CD22 RAB11FIP4 CCT4 TNIK CHST10 CCR7 BCAT1 FLT3 CTLA4 ANKHD1 TOX2 HNRNPLL UBASH3A SVIL EGFL7 PTGDR PASK EEIG1 ALDH2 MEI1 RPS24 LIMK2 EPHA4 UHRF1 TTC28 MOB3A FPR2 IRAK2 PCED1B KTN1 CA4 AKTIP COL8A2 TNFSF14 MANEAL SERBP1 SEMA4D INAFM2 DHRS1 QSER1 SYNE2 SNTB1 WIPI1 MPZL3 RASGRP1 LAT SLCO4A1 ROPN1L RBMX SDF2 DNAJC12 DDX3X TNFRSF19 PF4V1 KDM5D KLRB1 TYMP SH3BGR ADAM8 CD27 GPR171 ETS1 RBMS1 SMC1A SLAMF1 RAPGEF6 HAPLN4 ATP2B1 TMEM204 ZXDC NMT2 TSPAN2 DPP4 DDX3Y HR XPO5 GSDMB CEMIP2 ZNF287 ICOS HSPD1 TCL1A PMAIP1 TC2N LIN7A SPX IL7R BCL11B RETN TTC39B GPRIN3 HS3ST4 HTR1F CD160 CHD7 TRAF3IP3 ENTREP3 CCNG1 CD34 RNF157 KCNJ15 IL4R RAB30 TMEM45B KLF5 RPS4Y1 RPAP1 CASP4 NELL2 GALNS NUDT17 CDK5R1 ARSD EIF1AX PAK6 RASSF5 VPREB3 PBX4 ATP5F1B PCDH9 KDM7A KLHL13 YME1L1 SH3BP5
Column: 41598_2019_48872_MOESM2_ESM.xlsx-Supplementary_Table_S4-Unnamed_6
Caption: 96.7 ± 4% accurate for sex and sample source predictions respectively (see Supplementary Table **S1**)  Supplementary Tables

Genes (1211): KLRB1 CCDC62 PADI2 CLIP2 CYP27B1 KTN1 AGAP2 PTPRJ TOMM34 KLF10 STX3 CDK6 RGS14 SLC49A3 MAMDC4 CEACAM21 TMEM201 RUBCNL MAPK12 GJB6 WRAP73 TBXT ARRDC4 FPR2 RPL27A FAM234A FSD2 RPA3 HS1BP3 ID2 OLR1 DNAJA4 HBE1 ORM1 TFF3 DUSP10 QPCT EIF4G1 KBTBD7 OLFML2A CDADC1 ZDHHC18 PCGF1 GGTA1 BRWD3 LCT BTBD18 CEP15 MLPH CD177 LILRA3 CDC25C FOXK2 CYBB NTM SGCD SLAIN1 PPP2R3A PAK6 FCRL1 SYNE1 GNG2 SLC10A4 RING1 BLVRA ZNF263 TMOD4 NDUFC1 APOBR TMEM63A MAP1A UBE2T DDX3Y EWSR1 SLC37A3 FKBPL ANKRD54 ALOX5 CCDC88C SNX22 CYFIP2 RNF217 ALDH1L1 SMIM3 IL12A APLNR HNRNPH1 C6orf163 FAM78B ZSCAN9 NR1H3 CCT2 ORC2 ZFY LAMTOR4 KIF20A RPL39L B4GALT4 DCUN1D5 XCL1 KALRN CCNA2 CNOT12 GP5 TEX35 NLRP12 S100A12 GUCY1A1 SPATA31H1 OLA1 SIRPG HOXB4 VAV1 CD8A FAM81B PGLYRP1 URI1 PTPRT TYMP IFT74 CCDC61 APOBEC1 CPNE8 TLE4 INSIG2 RPS24 PLXNA3 RPL10A PCDHGA1 LTK SPACA1 KLK10 AFG2A NME7 SRSF4 RASL10A CDK15 CEMIP2 GTF2A1 HSP90AB1 PNKD TGFBI GBA1 CADPS RFESD DOCK1 CTDSPL MIDEAS SLAMF7 PALM SERHL2 RCE1 RPS6KA2 IL36B C20orf96 SOCS6 IVNS1ABP LILRB2 FCMR TNRC6C CD2 CLEC5A PIEZO2 CNIH1 MYO1B RAB30 RBL1 HOXA10 MYBL1 NELL2 POU2AF1 CNTNAP2 EXOC3L4 OGT SMAD6 PCDH11X CEP41 HK3 CREG1 C7orf25 ZNF316 GFOD1 PTPMT1 TBC1D10C RIF1 CLTCL1 IL18RAP NQO1 STK38 GK3 MAP3K7CL AURKA TEC ELOVL1 PGD OTUD4 ETV6 LASP1 SNRPE MMP25 MCEMP1 CR2 IGLON5 SAMD3 BCAT1 SH2D3A ISG20 ZNF81 SURF1 CEACAM1 NTN1 CD36 CLIC2 GZMA CD79A LELP1 PABIR1 PPP1R3D FCRLA SLC16A14 CRACDL FBXW2 LGALSL ADAMDEC1 SEMA3D C8orf88 FBXL22 MCU FAM153A BICC1 C5orf63 GYG1 APOC2 FRMPD4 MMP16 PIK3CD LBR COA1 ATP2B3 TP53 LIF IQCJ-SCHIP1 TECPR2 THAP10 CFL2 MAF NHSL3 ZNF579 FMO3 MYCBP2 S1PR5 BLK KRTAP4-8 COL24A1 CA4 GATA4 SINHCAF TUBA3C NODAL CCPG1 APAF1 MAP1LC3C ZNF354A KRT13 INPP1 SMAD2 PLSCR1 MIER2 PRSS23 NEIL1 MMP8 CDK5R1 UBASH3A SDF2 GLT1D1 TMCC3 ROCK1 GRAP2 PCYT2 CDHR5 PECR WT1 FANK1 H1-6 PKHD1L1 PVRIG GPX3 TIPE2 NUDCD3 PLCL2 PPIA ST13 PES1 ELOVL5 CLEC2D RBSN EMID1 KCNMB4 ARHGAP42 WDR35 NUTF2 SMURF1 ANGEL2 NDUFA10 FAM169A PARP6 RNF157 KDSR CAVIN4 MGAT4A MRE11 KIAA1549L PIWIL2 GNG7 SGPP1 MYOZ3 ATPAF2 VASH1 CCDC24 DHFR SPATA20 TAF5 NCKIPSD LRRK2 REEP5 HSPA1L RASGRP1 EPB41L2 TRMT1L RIIAD1 KIAA0040 S100B SLC35H1 GIMAP7 CLIP1 CDKN2A ADAM19 PLIN2 TSPAN14 NOSIP EMC8 SLC71A2 IGFN1 DAPK2 KLHL14 FZD8 MGAT5 TOX2 LRIG1 PCGF2 BCL11B RAG1 NCKAP1L ZNF326 EIF2A FCN1 CCR7 MYORG NPPC RABEP1 CCNT2 KCTD7 KPTN ADCY1 NPR1 TAS2R9 NOLC1 RBL2 GPLD1 THEMIS2 KCNJ15 GLO1 HK2 NEXMIF RPS15A KCNK17 KIF22 PMM1 CHI3L1 ATP1B1 ZNF414 RBM48 COL14A1 GAS2L3 PPFIA4 PAGR1 SH3BGR GARRE1 NPM2 OPALIN HS3ST3B1 RAB11FIP4 PKP2 EPCAM SFRP4 OR51I1 PIP4P2 HOXA5 IPCEF1 CCDC125 DHRS1 SFXN1 HMCN2 CTNNBIP1 NPIPA1 SLC32A1 FBLN5 CD14 GH2 ST3GAL6 KMT5A NAGK LCK PRR29 KIAA1328 TRNAU1AP MICALL1 TTPAL MAMDC2 B3GALT4 SSX4 SLC31A1 NADK ZNF318 TM6SF1 MEGF9 PLSCR4 GPR84 GRIA1 IER5L TRABD2A STEAP4 ADSS2 PCDHGA10 MAPK6 MACROH2A1 RAD18 CXCL2 AP4B1 NSMCE2 SIX3 TBC1D9B FGD3 LCN2 GYPE GGH IL2RB ELMO3 NFYC TF PTPN11 IL1RAP PATE1 SNAP25 ST6GAL2 PHC1 SMOC2 C16orf95 AMER3 CNGB3 PLXNA4 LNPEP LZTS2 HCFC2 SLC44A2 FCAR RHOBTB2 FAM47E-STBD1 CACNB3 MYH10 STRC DZIP1L NEK11 PTPRG NES GFI1B SPIB POF1B BZW2 ACSF3 COL4A5 LRRC75A DENND2C WIPI1 PABPC1L FRZB SLC7A9 DMAC2L FGFR2 AMDHD2 AGRN KRT6B INHBE CHRNB2 ADGRG3 MME ASCL2 KLHDC10 RAB28 TTC19 ZNF621 ATP5MC2 GMFG LIN7A GTF3A FGF11 GRTP1 TCL1A CRYBG2 PASK CD101 TTC39B REPIN1 NKG7 PPM1B SLC26A9 FLOT2 IRF4 BST1 ANGPT1 EIF1AY TAS2R43 LAPTM4A SLPI VPREB1 ICOS AKT3 SLC24A1 H2BC12 SLC1A4 HOXA3 ITK DRD4 COL17A1 CCNB1IP1 CEBPE CD3D ADCY2 EXOG CD19 IQCE TBX21 TLR1 CD247 CAPN3 ZNF44 NCOR2 KCNH2 TMEM212 NFAM1 CCNA1 RGS19 PTK7 KIF21B S1PR4 GUCA2B KCP ANKMY1 TGFBR3 AKTIP FPR1 MED16 RBMS2 GCNT2 RANBP9 SLC30A7 FAM217B POLR3K ACTR6 ITGA2 GTSE1 GATA2 KDM5D C8orf58 AGPS FLT3LG GPSM1 MGAM CDK5R2 SPEM2 NR3C2 MCM3AP CD160 HMGA2 ARMC8 UFM1 CAMP CCDC177 ZNF496 CEACAM3 ADAMTS8 MID2 DNAJC27 KBTBD3 CARHSP1 RNF149 LAT SYNE2 OXNAD1 MOB3B TNFRSF17 TMC8 IL16 ECHDC3 ZBP1 SASH1 LRRN1 ALDH1A1 TIFA LTF ZMYM5 MXD3 PTGDR GYG2 AHI1 NUP85 FANCC CASD1 IGSF10 TPP2 MUSK IGFBP6 ENDOV ZSWIM1 RCN1 ICA1L P2RY13 TCAF1 IQSEC1 FGF18 MRPS18C PPEF1 CPNE3 PLA2G2E IGF2BP2 ATP9A TNFRSF10C KLK13 TACC3 RNF130 MARK4 HNF4A MEIS1 CEP95 MEX3B VN1R1 SEC16B NCF1 PRPH CD72 LRRC45 HMOX1 SLC28A3 GTPBP4 TRIO IGSF6 NCF4 ANXA3 CTDSP1 MPZL3 OLFML2B PLA2G3 TMEM131L HDGFL3 NT5E CD79B CDKN2D HOOK1 ARPC4 EGLN2 CHIT1 VDAC2 NCR1 SDSL PPP1R14A MS4A1 CELSR1 FSTL1 KLHL27 IGH RHOXF2 DDHD1 TOE1 PGLYRP4 PRTG ZNF558 ZNF765 GCC2 WFDC8 BMAL2 CDH8 WDR74 TMEM204 PLA2G6 CD24 CXCR2 MYOM2 DUSP16 ROPN1L DAPL1 RNASEL RNLS CDRT15 TLR4 NUDT17 FUT6 CAPN13 MT-ATP6 WNT6 SSBP4 EEIG1 KIF9 LRRC4 CHPT1 ZNF462 ISY1-RAB43 PSMA1 MTMR2 PLD6 GPR26 CST11 PIGL E2F8 VIL1 GRAMD1B CPXM1 CEACAM4 CD3G MANSC1 CENPO MTMR1 SKAP1 UGCG TMEM209 COL7A1 PAWR TMEM8B FGF4 PHLDB2 GTF2I PBK SUSD3 ELP6 DCTD PCSK5 FEM1B IK LDLRAP1 S100A7 RGL4 TENM1 POPDC1 HERC2 HRH2 ERGIC3 ACAD8 NAV2 KLRC4-KLRK1 NRIP3 BMP2 MROH7 PTTG2 HEBP2 ASPH PSEN2 IL32 SLC2A8 NOP9 MMP2 SPRR3 CDC14B PSORS1C2 MERTK PRG3 MT-CO3 PIR TFPI FFAR2 SLC26A6 DYNLT1 HLA-F SLC4A9 IL4R RAPGEF6 SIM2 SLCO4C1 CORO2A ALOX12 COL3A1 MAST3 AGXT BCL2L15 ZDHHC21 U2AF1 MMP9 NSMF LZTS1 RPS4Y1 CYSTM1 TUBB1 GLYCTK CFAP100 CMTM3 RREB1 HOXB5 GNLY UBXN2A ANO10 PLOD2 NACA2 MRTFA EFHC1 FCGR3A DNAJC18 SERPINB6 NRXN2 RNF34 DGKE KREMEN1 SMPD3 ROGDI H2BC21 EPS15L1 GNA15 PLPPR5 CDA CD22 CPED1 C1orf122 CDH1 NAT14 CCDC3 ANKRD23 COL9A2 TRIB2 KXD1 CHRM4 PGCKA1 HOXB9 RASIP1 DUSP14 CD8B LY9 INAFM2 CDCA3 TSTD1 ARFGEF1 BEX3 IGLL5 CRLF3 ARHGAP32 FCRL5 RBP7 CYP4F2 MAL DNAJC21 ITFG2 MRPL50 TRIM46 CTSE ZNF740 SENP8 LEF1 PPTC7 KLRC4 CMTM2 NEURL2 IFT52 MANEAL PDE6G PCDHGA8 FGF14 GZMM HAPLN4 FSCN1 PLCXD3 SPX UTP15 SLC52A1 PFKFB4 FAM167A ZNF345 PANK4 LGMN OR10H1 GPRASP3 HOXD1 TSPAN2 BOLA1 CEP152 CFAP126 PSTPIP1 OR2C1 ORAI2 CEP128 CARS2 ARNT MED8 THRSP QPRT ATMIN PCED1A KLRC1 BPIFA3 CADM3 MTMR10 SLC47A1 DIRAS3 TMSB15A CLINT1 MYOC CEACAM6 NDUFA9 TAS2R5 HOXA2 ZBTB38 NPEPL1 ZNF850 KLF5 CENPA PPM1M PF4V1 STYX SLC25A21 VPREB3 CKAP4 FAM91A1 SCD MRPL51 MYZAP CAMKK2 VSTM1 FBRSL1 CAPN1 ZNF107 SLC17A9 GPC2 SPTSSB BMX CDC5L IFT122 TIGIT KBTBD6 KLK4 CHDH NIBAN3 TPPP SHANK3 GPR171 PKD2L2 RGS12 CBX7 KIAA0513 GPT2 TCN1 IRX3 SLC16A3 HMGN3 LTA4H BACH1 LSM6 WNK1 TCERG1 TMSB15B MFAP3L PLEKHA5 GDAP1 TTC28 SOX18 FRAT2 COL6A1 ING5 KDM7A IL7 CMAS IZUMO2 TAFA2 ATP2C2 GNG11 LIMK2 AGAP9 LILRA5 ATAT1 RIMS3 LSM12 LRWD1 GCA PIGS PCED1B CNTD1 REPS1 PLBD1 AOC3 ATF3 SFTPB LUZP1 ZNF280B CNOT6 CYP4F3 ATXN3 WDR76 CCDC74A MARCKS P2RY10 CRISP2 ASXL2 ABCC9 OLFM1 TM4SF4 ANKRD22 CHMP2B SLC41A1 ZNF582 FREY1 CCDC71L KRR1 OSBPL2 PADI4 PEPD HRK KLRC3 DNAJC5 FUT1 DTX1 CEACAM8 STYXL1 ORMDL2 NTNG2 MGST1 TRPM6 ERLN CD163 NEU4 PACS2 TMEM120A DNAH10 RHBDF1 TMEM38A MTRFR FHIP1B C8B TBX1 CRISP3 IPO4 ITGB3 APMAP INHBC TMEM154 EFCAB6 PRDM2 DNMT3B LPCAT1 BAHCC1 DNAH12 CA3 MAPK1 OLFM4 EBF1 EPHX2 FAM149A SLFN5 MMAB C5AR2 RETN DPPA4 FERMT1 GAB3 FLT3 FANCE AP1G2 ATP11A TNFSF14 BMP1 TSPAN8 SOCS5 SETBP1 CLIC3 ITPRID2 TTC23L OBSL1 BCL6 GOLGA3 NENF CYB561 FGFBP2 GMCL1 EIF3H VSIG10 VMA12 BTN3A1 SIGLEC5 GTF3C4 AMPD3 GDNF EGR4 NR1I2 SLC35G2 DOHH DYRK2 ZFYVE21 ARHGAP19 TMC6 FOLR3 VEPH1 PRELID3A RAB35 BPI CALM1 EXOSC3 CAMKV BHLHE41 LBH REG4 CSRNP2 SPC25 ASS1 UNC80 IRF2BP2 FYB2 WLS HOXA4 PCM1 ZKSCAN7 PHF6 TLK2 TLR3 MTUS2 IL18R1 ELK3 TUBA4A DCLK2 SPSB2 HOXA11 AXIN2 CD27 RCC1 TMEM165 PTGER3 INO80D KIAA1549 NYNRIN FNIP2 PRR36 CYP26B1 NSUN5 IL40 GPX2 PCOLCE2 ZMIZ1 LRP2 TACSTD2 PCDH9 CLCN7 ARHGAP24 GLRX G6PC3 PDE5A TAS2R45 NRG1 GP1BB GRHL1 SNTB2 ECM1 NTMT1 PKN3 GLCCI1 SPON1 GPR155 HP PIGZ DAB1 HOXB7 PMFBP1 AIFM3 ELP2 RTL8C LTB RILPL1 SYT4 FAM124A IQCK TUSC2 HESX1 NUP62CL CAMTA1 LMTK2 PLEKHG1 LMNB1 OPN5 ACTR3 HOXA1 MSRB1 RAB5B BACH2 C19orf33 ZNF224 ZNF101 ADORA3 ACIN1 ZFP90 NNT SLC25A42 BICDL2 LRRN3 ENTREP3 SLC41A3 DEPTOR CASKIN2 KCND3 SOD3 TNFAIP8
Column: 41598_2019_48872_MOESM2_ESM.xlsx-Supplementary_Table_S5-Unnamed_6
Caption: 96.7 ± 4% accurate for sex and sample source predictions respectively (see Supplementary Table **S1**)  Supplementary Tables

Genes (337): SLC37A3 CPNE8 STYX LILRA3 TGFBR3 FGFBP2 MANSC1 BACH2 NR1H3 IRX3 KDM5D IL12A BCL2L15 PADI4 MYH10 FAM47E-STBD1 C16orf95 ANXA3 GPR84 LRRC75A SOCS6 PPIA KLRC3 GGTA1 IQCK CENPA GNG11 KBTBD7 PBK TRMT1L MPZL3 MOB3B MARCKS CYP27B1 OBSL1 SAMD3 HOXB4 UBE2T SOCS5 QPCT E2F8 GPX3 PRG3 CMTM2 MAP1A IL40 FOLR3 GFI1B TRPM6 CDK6 MAL AURKA CDH1 CAMP MCEMP1 CCPG1 LILRA5 TCN1 LRIG1 MS4A1 CD14 CPXM1 FPR2 SPX H2BC21 RPS4Y1 APOC2 HK3 ATP2C2 STX3 ANKRD22 CYP4F3 DIRAS3 KLF5 IPCEF1 MEGF9 KLRB1 LTF CCNA1 PCOLCE2 ASPH MAPK12 NYNRIN CEACAM1 MEIS1 TCL1A GJB6 CCNA2 FAM81B IVNS1ABP ALDH1A1 PHC1 PLXNA4 HOXA10 HP SLC28A3 LIN7A HDGFL3 PTK7 SEC16B TGFBI MYBL1 CHIT1 CKAP4 CRISP2 HOXA5 OLR1 EFHC1 CNIH1 RASL10A SIX3 HOXA11 KLHL14 BMX KDM7A ARHGAP24 CEACAM6 KLF10 PTGDR MAP3K7CL TEC GPT2 GTF3C4 NTM CEACAM21 NEU4 NRIP3 CD160 NSMF PIR NIBAN3 GNA15 SLC16A14 NR1I2 IGSF6 CA4 MEX3B UGCG LCT TFPI ATF3 DOCK1 IL18RAP SLC25A21 MMP2 PDE5A TMEM154 S100A12 SUSD3 MIDEAS KBTBD6 PIP4P2 MME IGSF10 NHSL3 DCTD WFDC8 RCN1 FSCN1 DNAJA4 DDX3Y FCAR ROPN1L SPATA20 CYP4F2 PALM WT1 CYB561 NCF1 ADAMDEC1 MGAM KCNH2 TLR1 ATP9A P2RY13 S100B HOXB5 HS3ST3B1 DUSP14 CLIP2 BST1 ANGPT1 GTPBP4 BCL11B FEM1B TCERG1 HOXA3 COL24A1 PLEKHA5 ORM1 FLT3 OLFM4 RASGRP1 PKP2 MMP25 FRAT2 MYO1B MMP9 CLEC5A CD177 SCD PPP1R3D FCN1 HOXB9 CXCR2 KIF20A RBMS2 XCL1 POU2AF1 FCRL1 PTPRJ SLCO4C1 MMP8 SPC25 CDKN2A GAS2L3 GCA DUSP10 LGALSL DNMT3B GTF2I PLSCR4 MFAP3L GZMA GRTP1 CDA NRXN2 FCGR3A WLS TFF3 KIAA1549 RBP7 IL18R1 CTDSPL COL4A5 PADI2 MAMDC2 MSRB1 GPSM1 ADCY2 CDK5R1 RETN MANEAL SYNE2 EPCAM GPR155 TRIO CPNE3 TSPAN2 SDSL IQCJ-SCHIP1 CEBPE GPR171 SYT4 IGLL5 GUCY1A1 SHANK3 IL1RAP TTC28 CA3 NRG1 DYRK2 CHI3L1 BPI SMAD6 LRRK2 CLIC3 RGL4 SLPI SLAIN1 NAV2 GYPE RHBDF1 EBF1 HOXA1 WIPI1 SYNE1 CYBB PF4V1 PLBD1 RPS15A PIEZO2 ATP1B1 CYSTM1 TMCC3 CRISP3 MRE11 KREMEN1 PHLDB2 LRRC4 CTSE CDC14B GIMAP7 SLC10A4 RNF217 ADGRG3 ELP6 SGPP1 SLC17A9 VSTM1 ECM1 SIGLEC5 TM6SF1 GUCA2B CCNT2 DEPTOR TACSTD2 LUZP1 CAPN3 KCNJ15 CORO2A FFAR2 LCN2 OLFML2A RFESD CEACAM8 COL17A1 BLVRA AMPD3 CRACDL PCSK5 CD24 SRSF4 RUBCNL PGLYRP1 ALOX12 NAT14 CXCL2 GLT1D1 ATP2B3 CEP15 VPREB3 LRRN1 EWSR1 NME7 BAHCC1 EIF1AY
Column: 41598_2019_48872_MOESM2_ESM.xlsx-Supplementary_Table_S6-Unnamed_6
Caption: 96.7 ± 4% accurate for sex and sample source predictions respectively (see Supplementary Table **S1**)  Supplementary Tables

Genes (18): MAMDC2 HOXA3 COL4A5 CEACAM8 CYP4F3 WT1 OLFM4 ATP1B1 FLT3 ANXA3 MEX3B OLR1 CRISP3 NRXN2 CHI3L1 ORM1 CCNA1 TACSTD2
Column: 41598_2019_Article_48872.nxml--Unnamed_1
Caption: we performed an analysis of differential expression (DE) on the 34 curated datasets including **2**  Top 10 up- and down-regulated of DEPS in AML from disease stateDEPS Gene SymbolWT1MAMDC2XISTHOXA3FLT3CCNA1MEX3BCOL4A5NRXN2ATP1B1CRISP3OLFM4ORM1CYP4F3CHI3L1ANXA3OLR1CEACAM8TACSTD2

Paper: PMC6712049
